Gene lists read by software from the paper's tables and supplementary files (Rummagene). Names were converted to human gene symbols, whatever the organism studied; row order is not kept.

Genes (25): BUB1, SIRT6, CDC6, CHEK1, MCM4, MAP1LC3B, FN1, MCM10, PKMYT1, GDF15, CDC20, CDC34, CIZ1, MIF, CDC27, CDK1, BCL2L2, FGB, JUN, IFRD1, CKS1B, NGFR, CCN1, ERN1, CDK4
Column: mmc1.docx-0-Gene_names

Paper: PMC11002747
